Source: Rummagene, which extracts columns of genes from supplementary tables. Genes are given as human symbols even where the study used another organism, and not in the table's order.

Genes (9): CCL5, CX3CR1, CXCR3, CXCR6, IGFBP3, IGFBP6, IL11RA, IL2RB, IL32
Column: 42003_2025_7482_MOESM1_ESM.pdf-8-Symbol

Genes (29): CCL5, CDKN1A, CDKN2A, CLIC1, CLIC2, CLIC3, CLIC4, CLIC5, CLIC6, CS, CX3CR1, CXCR3, CXCR6, DLD, FH, HPRT1, IDH1, IGFBP3, IGFBP6, IL11RA, IL2RB, IL32, IL6, MAPK15, ME1, PFKM, PGK1, PKM, SDHA
Column: 42003_2025_7482_MOESM1_ESM.pdf-13-Gene_symbol

Genes (8): CS, DLD, FH, IDH1, ME1, PFKM, PKM, SDHA
Column: 42003_2025_7482_MOESM2_ESM.xlsx-figure_2-Unnamed_12; 42003_2025_7482_MOESM2_ESM.xlsx-figure_2-Unnamed_22

Genes (6): CDKN1A, CLIC3, CX3CR1, IGFBP6, IL11RA, IL2RB
Column: 42003_2025_7482_MOESM2_ESM.xlsx-figure_4-Unnamed_1

Genes (11): CCL5, CX3CR1, CXCR3, CXCR6, IGFBP3, IGFBP4, IGFBP6, IL11RA, IL2RB, IL32, VEGFB
Column: 42003_2025_7482_MOESM2_ESM.xlsx-figure_4-Unnamed_19

Genes (12): CCL21, CCL5, CX3CR1, CXCR3, CXCR6, IGFBP3, IGFBP4, IGFBP6, IL11RA, IL2RB, IL32, VEGFB
Column: 42003_2025_7482_MOESM5_ESM.xlsx-lung_noncancer-Unnamed_12

Paper: PMC11732983
